Paper: PMC12531675
Gene lists read by software from the paper's tables and supplementary files (Rummagene). Names were converted to human gene symbols, whatever the organism studied; row order is not kept.

Column: fnut-12-1631912.nxml-Table_1-ID; fnut-12-1631912.nxml-Table_2-ID
Genes (8): C12orf57 C2 C3 C4A C5 C6 C7 C9
